Gene lists read by software from the paper's tables and supplementary files (Rummagene). Names were converted to human gene symbols, whatever the organism studied; row order is not kept.

Genes (17): ADAM23 ANK2 CHI3L1 CNTLN COL14A1 DCN DNAJB1 FN1 IGF1 IRS1 ITGA2 ITGB3 LAMB1 PAICS PCOLCE2 POSTN TMPO
Column: biology-10-01214.nxml--Gene
Caption: and downregulated genes and their symbols, fold changes, and corrected p-values are shown in **Table 2**  The 10 most significantly upregulated and 10 most significantly downregulated genes involved in cadherin and collagen binding and structuralization of extracellular matrix componentsPOSTNITGA2FN1LAMB1ITGB3CHI3L1PCOLCE2CAV1DCNCOL14A1SPP1IRS1CNTLNTMPOPAICSANK2ADAM23ABI3BPDNAJB1IGF1

Genes (20): ABI3BP ADAM23 ANK2 CAV1 CHI3L1 CNTLN COL14A1 DCN DNAJB1 FN1 IGF1 IRS1 ITGA2 ITGB3 LAMB1 PAICS PCOLCE2 POSTN SPP1 TMPO
Column: biology-10-01214.nxml--Gene_Symbol

Paper: PMC8615192
